Source: Rummagene, which extracts columns of genes from supplementary tables. Genes are given as human symbols even where the study used another organism, and not in the table's order.

Genes (11): ALCAM CD14 CD58 ITGA6 ITGB1 KIT PECAM1 POU5F1 PTPRC SOX2 TERT
Column: pone.0030974.pdf-0-Unnamed_0

Paper: PMC3277591
